Paper: PMC9822106 (part 37 of 178)
Source: Rummagene, which extracts columns of genes from supplementary tables. Genes are given as human symbols even where the study used another organism, and not in the table's order.

Column: pcbi.1010761.s009.xlsx-Endo_GEMs-V4066
Genes (25): XPA, SSH1, TCTN3, NR4A1, SLFN12, ZNF407, ZBTB2, CLASRP, ASAH1, TANGO6, SEL1L3, ASXL2, POU5F2, SPATA6, BAG5, SERPINB9, ZBTB43, FTH1, ZNF665, RND3, PFKFB4, NUP50, HS3ST3B1, HDAC9, TNFSF10

Column: pcbi.1010761.s009.xlsx-Endo_GEMs-V4067
Genes (24): MAP3K8, RYBP, KLF5, TMEM273, SH3YL1, UBOX5, KANSL1, EHBP1L1, IRAK4, ETNK1, RRN3, C1QA, ZNF281, ID3, CYB5R1, DLG1, TDP1, GNPAT, LIPE, ZFP91, CABIN1, RC3H2, LBH, AGL

Column: pcbi.1010761.s009.xlsx-Endo_GEMs-V4068
Genes (25): KRT16, SULT1C4, TMEM91, SLC4A7, TOPORS, TCEANC2, TBP, CLN8, NBPF12, LGALS3BP, ZNF776, TK1, ARHGEF6, SSH1, RNF24, IFI30, ATP9B, GPCPD1, CEBPB, SNAP47, C2CD4B, MMP19, MT1X, FAR2, WDFY1

Column: pcbi.1010761.s009.xlsx-Endo_GEMs-V4069
Genes (27): KCTD13, SMIM5, MATN2, TNIK, USP19, ZNF362, HNMT, LENG1, TTC39B, ZC3H7A, CDK5RAP1, PELI1, SLC30A4, NBPF11, ZSWIM1, CHI3L1, HAUS3, LDB2, TAF8, DIDO1, CEP350, GK5, ANKS3, INAFM1, SDC2, ARHGAP29, MAP3K14

Column: pcbi.1010761.s009.xlsx-Endo_GEMs-V4070
Genes (28): TMEM168, MYEF2, DUSP14, POLG, EPG5, PTGES, IL4I1, ZBTB37, TAF4, GPR162, INPP5B, BASP1, MCOLN1, SLC26A2, IL11RA, RGPD5, C2CD4B, PRR14L, ZMYND8, CUL3, ZNF319, DENND1B, CCR10, TMUB2, FBXO9, EIF3C, USP4, FCHSD1

Column: pcbi.1010761.s009.xlsx-Endo_GEMs-V4071
Genes (28): PCMTD2, SCAMP4, IRGQ, CLU, ABHD5, TRAPPC14, AREG, TRAPPC5, MALT1, ZNF839, ARHGEF11, SLF1, AHCYL2, MMD, ZNF426, ZNF668, MYB, COG1, LMTK3, GGT1, ATP8A1, KIAA0232, PITX1, ETNK1, FBXO38, ST3GAL6, HBA2, CNEP1R1

Column: pcbi.1010761.s009.xlsx-Endo_GEMs-V4072
Genes (24): HSPH1, ZNF830, SMYD4, TMEM192, TNK2, ENPP2, TGFBR3, SATB1, ZFAND4, TUBD1, LDLRAD4, N4BP3, IL4R, RCSD1, HBEGF, CAVIN3, ABCD1, RAP2C, NBEAL2, ERRFI1, SF3A1, TRMT13, UBASH3B, KCNK6

Column: pcbi.1010761.s009.xlsx-Endo_GEMs-V4073
Genes (27): YJEFN3, TBKBP1, ZNF540, S100PBP, PDGFA, LRRC58, GPR15LG, NAGA, SNX18, NUP98, STK36, STX11, PI16, ZIK1, NEK9, HDIP1, DUSP28, ZNF891, RHOBTB3, H1-0, ATXN2L, PECAM1, ARL17B, TIPARP, JAK3, DCP1B, ZBTB26

Column: pcbi.1010761.s009.xlsx-Endo_GEMs-V4074
Genes (26): SKI, EMP1, AGAP4, PGGT1B, JAKMIP1, EGLN3, LEF1, BHLHE40, ZNF227, REXO1, PRH1, ETV7, DOK3, PUS10, PKHD1L1, C1QTNF3, LRBA, POGLUT1, SETD5, SLC36A1, SQLE, SDR42E2, KAT6B, EIF3C, FBXL20, PRR14L

Column: pcbi.1010761.s009.xlsx-Endo_GEMs-V4075
Genes (24): DHRS3, HNMT, SPRR2A, ZNF316, EVI5, MEGF9, SCG5, FBXO44, CENPF, SLX4, STAT2, NCKAP5L, TAF13, PDK3, ZNF550, ZNF675, RGS14, APH1B, SNED1, H2BC5, BNC2, XRN1, ZFAND2A, IFI44L

Column: pcbi.1010761.s009.xlsx-Endo_GEMs-V4076
Genes (25): AKT2, SELENOO, MEST, TBC1D25, GPAT3, KIAA0232, SPN, ZFHX3, PITPNC1, IL10, DCAF1, ZDHHC2, NBPF14, ZNF652, CEP350, DNMT3A, BST1, FABP3, BOD1L1, CMKLR1, LPCAT1, MYOM2, PCMTD2, CHD3, JHY

Column: pcbi.1010761.s009.xlsx-Endo_GEMs-V4077
Genes (24): TPCN2, RNF168, ACSS1, KMT5B, HYCC2, CCDC126, PLXNB2, MAN2B2, METTL16, SKIC3, ZNF420, ZNF248, TMF1, TMEM181, TUBD1, ANKAR, SPIN2B, BGN, RTP4, SLC25A35, SERPINH1, LAMB1, PRKAB2, AREG

Column: pcbi.1010761.s009.xlsx-Endo_GEMs-V4078
Genes (26): CH25H, KIF21B, FOXP4, PRDM15, DEGS2, MAFK, GNGT2, AFF3, EFNA5, GPNMB, RAB21, SNAP47, ATP6V0A1, PTAR1, WFDC2, NPC1, TOR4A, KLK5, USP9X, CCDC3, PLXDC1, RPS6KA4, PSME4, ZSWIM4, EOMES, SMAGP

Column: pcbi.1010761.s009.xlsx-Endo_GEMs-V4079
Genes (28): HCAR3, C20orf204, STAT5A, FAM219B, INPP5B, ZNF678, USP38, CLEC16A, NUAK1, MAP7D3, SYNGR1, TP53INP1, FAAP100, ADA, NEIL1, LYL1, NPW, SWT1, COXFA4L2, ZNF43, AP4E1, JMY, RNF103, ZBTB49, SLC16A13, ZNF384, FCHSD1, MCF2L2

Column: pcbi.1010761.s009.xlsx-Endo_GEMs-V4080
Genes (25): LMBR1L, CEP126, PPIC, ASB8, TCFL5, SPARC, TMEM62, CEACAM5, ANGPTL2, LRRK2, SP3, CCDC102B, TXNIP, VMO1, TTC31, ACSS2, CDKN2C, AP3S2, AGL, ARHGEF6, TRIM73, MOSPD2, EPHA1, BTBD9, ACKR3

Column: pcbi.1010761.s009.xlsx-Endo_GEMs-V4081
Genes (22): SERPINB2, MRPL10, CASC3, B3GNT5, BRD10, ABCB10, ESYT2, ZNF684, CD200, ZBTB26, STRN4, IL7R, NUP98, WDR6, CYP2R1, MSR1, NPRL2, PELI1, TMCC3, TRIM25, CLMN, NAPEPLD

Column: pcbi.1010761.s009.xlsx-Endo_GEMs-V4082
Genes (23): ITPKB, FBXO28, ARRDC2, ARSA, NSMAF, LFNG, HOXD9, ALDH1A1, PAK1, NXPE3, B3GAT2, MSH3, CAPN3, PDK3, BOLA2B, AP1M1, ZMYND11, RASSF3, NIBAN2, TGFB3, KCNK6, TTBK2, SGSM3

Column: pcbi.1010761.s009.xlsx-Endo_GEMs-V4083
Genes (26): CDH13, TNPO3, DPYD, FAM117A, TRIM41, SC5D, PDP2, EMCN, TNK2, ZNF740, IGF1, PHF12, ZNF808, CLN8, ANTXR2, ABHD18, ZNF776, CD40, GPM6B, SP4, UBAP1L, ZDHHC1, RAB13, STRIP1, TOM1, TPPP3

Column: pcbi.1010761.s009.xlsx-Endo_GEMs-V4084
Genes (26): SPG11, SLC2A1, AGFG1, POGK, NHSL2, H2AC25, TMEM106A, CEMIP, FUCA1, WDR59, TSLIG3B, MAPKAPK2, TMEM273, LHFPL6, TBL1X, FXYD1, TMEM87B, ZNF568, ZNF605, RANBP9, GK5, PABPC3, BRICD5, TOR4A, FCGR2B, ZDHHC17

Column: pcbi.1010761.s009.xlsx-Endo_GEMs-V4085
Genes (23): VPS26B, NPHP3, JAK3, MCPH1, RALGPS2, TDP1, ZNF836, ALG11, TNRC6A, ZNF350, ZMYM5, RPRD2, ZFYVE26, ZNG1B, ZNF273, ZYG11B, ABI3, MPZ, ZNF384, PSEN1, SBNO1, AP1G1, SOX17

Column: pcbi.1010761.s009.xlsx-Endo_GEMs-V4086
Genes (25): RABL2A, ABI3BP, PAK1, ATG13, TNFSF13B, ORC4, ZBTB34, ACVRL1, MLKL, MIOS, EPS15L1, KLF5, DDX19A, ZNF267, IRF5, NTHL1, BCL2L11, H2AX, NBN, LRCOL1, LRG1, AP1S2, ZBTB37, THY1, USP12

Column: pcbi.1010761.s009.xlsx-Endo_GEMs-V4087
Genes (26): NEDD9, ZDHHC21, DYRK1B, AP3M1, VAV3, EP400, SKIC3, RESF1, CNOT9, NXPE3, ATE1, AGER, POLL, ATP8B2, RAB3GAP1, CD83, VPS26B, PLEK, UBE2W, ICA1L, KLRF1, CRLF3, QPCT, IRAG1, CDHR3, SYP

Column: pcbi.1010761.s009.xlsx-Endo_GEMs-V4088
Genes (25): EFHC1, ETFBKMT, ARL17B, PTMA, RBM12B, SPON2, ST3GAL1, ZNF384, ALKBH6, DRC12, NLK, CIPC, MCF2L2, ZYG11B, KCNMB3, CLCN6, GCLC, CHST13, VRK3, LGALS8, ZNF41, MTG1, C11orf96, UHRF2, XYLT2

Column: pcbi.1010761.s009.xlsx-Endo_GEMs-V4089
Genes (23): PTCH1, METRNL, BLOC1S3, ACOT7, ZCCHC2, CEP350, ALDH1A1, KCTD13, SFI1, PCDH1, TNFAIP6, SLC4A8, IFITM3, PDGFA, MAP4K5, ARAP1, MRPS31, STXBP5, ZEB2, RETREG3, PTN, IGFLR1, JMJD6

Column: pcbi.1010761.s009.xlsx-Endo_GEMs-V4090
Genes (25): DDIT3, MARCKS, ACRBP, CDH11, SLC45A3, IGSF6, TNFRSF1B, TMF1, MUC1, BRF1, FBXO9, ZNF160, ETV2, RIT1, GPR146, RAD9A, CFB, PAXIP1, SERAC1, PPP1R35, NIPAL3, TSHZ1, ZNF251, DENND6B, TMOD2

Column: pcbi.1010761.s009.xlsx-Endo_GEMs-V4091
Genes (23): ZDHHC21, SOCS1, PLVAP, CHIC1, PDZD8, WDR5B, FAM13A, ANPEP, HELLS, RHOBTB3, JAZF1, VPS54, TUBGCP4, MTMR12, TRRAP, AVL9, APOBEC3F, CUL9, DUSP16, FAR2, STRIP1, RNF135, GAS6

Column: pcbi.1010761.s009.xlsx-Endo_GEMs-V4092
Genes (27): TOR4A, MXD1, EPS15L1, FAM184B, TBC1D9, BBS9, APOM, AUTS2, ZBTB49, HAUS2, APOD, ZNF862, RAB11FIP2, NOXA1, GTF2IRD2, TRAPPC10, ZNF611, MXI1, MAP7D3, FAM91A1, ZNF319, HP, MZF1, NPRL2, CXCL11, COA6, GARRE1

Column: pcbi.1010761.s009.xlsx-Endo_GEMs-V4093
Genes (25): SCAF8, SMYD4, ABHD18, FAM193B, NSF, MEF2D, RAD54L2, HACD1, DZIP3, ABI3, C1orf174, EXOC4, CDK12, PUS10, CCSAP, LSM14B, ALG13, RND3, CCP110, GREM1, DMXL1, STK32C, ABCD4, BRSK1, MPP1

Column: pcbi.1010761.s009.xlsx-Endo_GEMs-V4094
Genes (27): DYSF, SPSB2, PRR14L, ANKRD49, MED14, SLC15A4, SECTM1, ARMCX5, ZXDA, FRMD8, CAPN15, MXD1, PDGFRL, UACA, STAC3, RPUSD2, PEX26, DENND11, ACACB, FIBIN, THUMPD1, NBPF11, UBR5, TTPAL, NUSAP1, TNFRSF21, CHORDC1

Column: pcbi.1010761.s009.xlsx-Endo_GEMs-V4095
Genes (26): ATG13, ARFGEF1, GNLY, TRAPPC8, SPIDR, SGSH, PLVAP, RABGEF1, UBE4B, IGFBP2, S1PR1, MEI1, C20orf204, ZNF785, TNFRSF12A, CDC42EP4, POU2F1, ADCY7, EIF5A2, AP2B1, ZNF570, ARHGAP18, AK9, IL17RA, FDCSP, TRAF5

Column: pcbi.1010761.s009.xlsx-Endo_GEMs-V4096
Genes (29): NUDT7, XPA, NEU1, ASNS, DCAF16, SPMIP4, ATP6V0A1, AASDH, APOL1, SRF, LRRC32, RBM12B, MUC1, VCAM1, SAMD10, COL1A2, UVRAG, MBD2, IFI27, MAN2B2, TASOR2, HENMT1, TOP3A, CA5B, ZNF468, SMIM43, AKT2, USP33, SYNJ1

Column: pcbi.1010761.s009.xlsx-Endo_GEMs-V4097
Genes (22): MAFF, SNCA, UNKL, SCAF4, RPRD2, YY2, CCNG2, MSC, ZNF549, CAMK2D, TOPORS, ARL8A, CNOT10, RHOJ, TPM1, XPNPEP3, HUWE1, PPP3R1, RNF144B, DNAJC13, ITIH5, SLC24A4

Column: pcbi.1010761.s009.xlsx-Endo_GEMs-V4098
Genes (25): LYRM1, SAT1, RAP1GDS1, RARA, FHIP2A, FAR1, ITGA10, SAMD4B, CERT1, ANKAR, ZNF684, CES1, ATF1, SCO2, NEMP2, BCDIN3D, WAPL, ZBTB22, FANCB, AHCYL2, CCNB1, RB1, GPA33, DIPK2B, SLC38A9

Column: pcbi.1010761.s009.xlsx-Endo_GEMs-V4099
Genes (24): NSUN5, ZNF518B, MTMR12, EAF1, AP3S2, ATXN1L, PURA, ZNF615, RCBTB1, ZNF891, HOXB2, TET2, MBOAT7, SERTAD3, IGFL2, RHBDF2, OTUD5, KDM2B, FLT4, CREM, SYTL3, USP53, IL4I1, CCDC141

Column: pcbi.1010761.s009.xlsx-Endo_GEMs-V4100
Genes (24): NSMAF, CDKN2AIP, YTHDF1, FBXL5, CNOT10, COL15A1, OTULINL, TMEM168, COL1A1, GOLGA4, RDH11, STN1, RGCC, CTSO, PNPLA8, LMNA, ZNF524, MRC1, GPR68, PGAP3, SLC45A3, KLHL17, KLHL3, WRN

Column: pcbi.1010761.s009.xlsx-Endo_GEMs-V4101
Genes (28): JAK2, SBF1, C9orf72, OSBPL11, RECK, CCL4L2, POLL, PTGES, ENDOV, BOD1L1, MBOAT7, SARM1, ZNF230, SLC46A3, TNS2, HARBI1, G0S2, RASGEF1B, TCF20, RAB11FIP1, ACER3, C5orf22, SOCS7, AGFG1, SEMA3C, GABARAP, TMSB15B, RAB9A

Column: pcbi.1010761.s009.xlsx-Endo_GEMs-V4102
Genes (23): CDAN1, ZC3H12A, POMC, COG8, NOMO1, DICER1, FOXO3, NBR1, SNX29, SEMA3A, ANKRD36C, STMN3, ANKFY1, JMJD6, ACSF3, BCL2, HMGCR, NPIPB5, EXOC6, SRRT, QPCT, STX12, ZNF77

Column: pcbi.1010761.s009.xlsx-Endo_GEMs-V4103
Genes (27): ABHD2, QTGAL, TRIM13, USF1, ADAT2, RIC8B, ZNF583, NEU3, POLK, RGS14, LACTB, BATF3, S1PR3, ZCWPW1, GLIPR2, UBE2S, KIF13B, ATP10D, HEG1, MTFP1, ATM, LAMB3, WDR48, IL3RA, ZFYVE28, AP1AR, STX3

Column: pcbi.1010761.s009.xlsx-Endo_GEMs-V4104
Genes (26): MMP3, NKAPD1, ZNHIT6, PDP2, INTS1, N4BP2, SEMA3A, SLC9A9, AMMECR1, FRAT2, NID1, GZMA, GCH1, MICAL3, UBA7, PDGFB, RASSF2, SLC16A13, INPPL1, COG3, IRF8, RAB20, CCL21, DDI2, RUNX1T1, FES

Column: pcbi.1010761.s009.xlsx-Endo_GEMs-V4105
Genes (26): HS3ST1, ZNF107, ZFR, ZNF429, ZNF225, QTMAN, PLK1, PLEKHO2, MEST, GNL3L, CDK6, WDR83, OTUD5, ZC3H10, UBASH3A, GPATCH2L, TRIM23, ZNF525, TAPT1, CPEB4, ZNF134, UPF3B, ELL2, FABP4, TMEM116, PLVAP

Column: pcbi.1010761.s009.xlsx-Endo_GEMs-V4106
Genes (27): KIF13B, BACH2, NAA25, CHERP, LRRC28, KIAA1958, ANO9, TUG1, BPGM, CD55, U2AF1, NLRP1, ZNF266, CLEC4A, CCNB2, RPGR, RALGAPA1, RASA3, WDR82, ICE2, PLBD1, ELL2, CLEC11A, PTBP2, TMX3, LBH, KLHL28

Column: pcbi.1010761.s009.xlsx-Endo_GEMs-V4107
Genes (26): METTL4, BCO2, NPPC, ORC4, MPPE1, ZMAT3, OLFM2, STAU2, JSRP1, POGK, FHIP2B, ARMH3, JAML, ZNF10, HSD17B7, COL15A1, LIMS2, SMC1A, METTL16, SYCE1L, PRKAR2A, ABRAXAS1, MADD, ZNF829, RNF103, BRPF3

Column: pcbi.1010761.s009.xlsx-Endo_GEMs-V4108
Genes (23): TNFRSF21, KCTD7, HSPA1A, N4BP3, TLNRD1, C6orf132, TRIOBP, PARP10, SGMS1, IKZF4, CD81, SULT1C4, UFL1, RHOQ, ISG20, BTN3A3, UGGT1, SETD1B, PTGS1, SLC11A1, WDR6, CALCOCO1, G2E3

Column: pcbi.1010761.s009.xlsx-Endo_GEMs-V4109
Genes (27): MMP14, LETM2, CD96, PDE12, CDADC1, MED26, PCGF3, TRMT2B, FBXW8, NOSTRIN, TC2N, UBE4A, DHFR2, ZNF2, ADGRL2, MR1, RFFL, TBPL1, SLC7A6, UNKL, PASK, NSUN3, FXYD3, TCFL5, POC5, LPGAT1, ANKZF1

Column: pcbi.1010761.s009.xlsx-Endo_GEMs-V4110
Genes (27): MLLT3, SHISA2, CITED2, VPS37B, TPCN1, SIGLEC10, CD9, ACVRL1, MARF1, EXOC4, ADRB2, AKAP11, MAP3K14, PLXNB2, TAF4, SCX, RPA4, VPS52, RAB12, ARSB, HP, VSIG1, LLGL2, SLC35A3, AP3S2, CTSK, NAA40

Column: pcbi.1010761.s009.xlsx-Endo_GEMs-V4111
Genes (27): RALGAPA1, LMNB1, DUSP14, INPP5F, ZNF354B, KPNA2, DCP1B, SMG6, UPF3B, HFE, ZNF836, ELAPOR1, USP36, SBNO2, C3, H1-2, TDRD3, HVCN1, SPI1, HDAC7, ELF4, STK38, SCLT1, CRABP1, ZNF184, SNX10, MCAM

Column: pcbi.1010761.s009.xlsx-Endo_GEMs-V4112
Genes (20): PDE6G, ITGAM, QRSL1, ZNF75D, RIN2, MYL5, SSBP3, SESN1, TAF4, FBXO46, JADE2, MYH11, EMILIN1, ZNF586, ADM, CD302, AARSD1, TASOR2, RIF1, SMG7

Column: pcbi.1010761.s009.xlsx-Endo_GEMs-V4113
Genes (25): ATXN1, TBXAS1, MAVS, CENPB, MTG1, GATD3, GRK3, UBQLN2, ZBED6, ZNF385D, DENND11, PER1, ZNF277, PGAP1, SERPINE1, NADK, AUTS2, DAPK2, CSTF2T, EVI5, HK2, PPP1R3D, CD74, TXNRD1, ABAT

Column: pcbi.1010761.s009.xlsx-Endo_GEMs-V4114
Genes (27): TOR4A, UBLCP1, TTC13, MCF2L2, STRN4, PGAP6, PSPC1, C1GALT1, DCUN1D1, DYRK2, PHAF1, BRSK1, NOTCH4, THAP6, MORN3, GSTP1, ATG16L2, LSM14B, ZNF143, HTRA1, CCNYL1, GALNT1, PRH1, ZBED5, CCDC141, ARL8B, CA2

Column: pcbi.1010761.s009.xlsx-Endo_GEMs-V4115
Genes (23): TRIB3, ZNF335, MCAM, CD14, CLIC3, ALPL, PADI4, OSGIN2, IGF1, ATXN2L, TOP2B, MR1, TPK1, DHX57, MTMR10, DCP1A, MX1, RAB20, REXO1, TGFB3, USP18, SELENOO, ABHD14A

Column: pcbi.1010761.s009.xlsx-Endo_GEMs-V4116
Genes (24): THAP12, EIF5AL1, LOXL2, IGF2R, BTN2A1, KLF11, TBC1D31, ATE1, KLHDC10, CCDC159, SENP7, INSIG1, NATD1, TYW1B, PPM1L, SSBP3, PHTF1, CITED2, GOLGA8A, ECM1, CEP78, G2E3, KLHL26, IDE

Column: pcbi.1010761.s009.xlsx-Endo_GEMs-V4117
Genes (26): YBEY, SPMIP4, SPHK1, AZI2, LIPT1, ARMC2, ABCC10, NEU1, RENBP, RARA, AGPAT3, NOMO1, FASTKD5, SHROOM1, CTCF, TUBE1, ITFG2, PIEZO1, ZNF865, TMX3, GALNT11, PPP6R1, SOBP, SNAPC1, C1QC, SMCR8

Column: pcbi.1010761.s009.xlsx-Endo_GEMs-V4118
Genes (27): TNFSF13B, KANK3, TCAF2, XRN1, RUBCNL, ATG14, SLC49A3, FAM76B, DGKE, UHRF2, NPL, SOS1, CFAP410, POLR3E, MMP25, GNGT2, CYB5R5, UXS1, TAB2, SPATA6, FBXO31, KLHL20, SCRN2, HCFC2, ZNF397, ZCCHC3, GPX1

Column: pcbi.1010761.s009.xlsx-Endo_GEMs-V4119
Genes (24): CCL18, HPS1, HIC2, C20orf204, ROBO4, LCN2, ATXN7L1, BICRAL, SETBP1, TIMP3, FPR2, ACACB, NUP43, TIFA, SMIM8, TNFAIP2, TSHZ2, DCAKD, APOLD1, SDC1, PLEKHG3, NR4A1, DNAJB1, EPHA4

Column: pcbi.1010761.s009.xlsx-Endo_GEMs-V4120
Genes (25): CXorf65, RPS6KA5, MCM3, TOPORS, MYO7A, CES2, ZNF552, AP1G1, DAGLB, IGFBP3, WHRN, POLI, MBTPS1, SGSM1, PHF3, NRP1, TBC1D4, KLHL26, POLR1F, PTCH1, LPIN2, ZNF813, ACADSB, USP49, TRAK2

Column: pcbi.1010761.s009.xlsx-Endo_GEMs-V4121
Genes (26): GTF2B, LMBR1L, RFX7, SP140, POU5F2, FDXACB1, LTC4S, CNOT10, XPA, GRAP2, RASD1, GSE1, PABIR2, ARRDC4, CTSC, YPEL2, DPF3, KRIT1, H2BC11, TSPAN13, PDPN, SEPSECS, BLTP3A, CLASP1, CBL, ZNF117

Column: pcbi.1010761.s009.xlsx-Endo_GEMs-V4122
Genes (27): KRABD2, ZNRF2, KYAT1, KLHL36, USP20, DUSP10, SIMC1, TOP3A, MDFIC, AQP3, CREB5, PGBD2, ATG7, IL13RA1, NIPAL3, RAD51B, DGKA, VPS52, NRP1, VAV3, FBXO46, XIAP, DMTF1, CLDN7, KBTBD7, SLC16A4, GPRASP1

Column: pcbi.1010761.s009.xlsx-Endo_GEMs-V4123
Genes (23): MCM5, LCN2, RAB9A, CDKN2D, CLEC2D, PTAFR, RUNDC1, PHLPP2, PEX6, PASK, ACACB, ABCC1, NRAS, ZBTB2, FAM53B, MICU2, CXXC1, RRM2B, ZNF766, PRICKLE4, PSCA, SLC16A11, HOXD8

Column: pcbi.1010761.s009.xlsx-Endo_GEMs-V4124
Genes (23): RDH13, KCTD7, MRC1, GGA2, CPNE5, USP22, DCN, ZNF440, ZRSR2, KLHL27, SS18L1, PCYT1A, SYNGAP1, ATXN7L1, GALNT7, CCDC9, TBC1D10B, DLC1, DISC1, POFUT2, MT1E, CXCL14, GRK3

Column: pcbi.1010761.s009.xlsx-Endo_GEMs-V4125
Genes (26): SLC49A3, PAQR3, MAN2C1, GZF1, ZNF587B, ZNF155, VEGFA, RABEP2, PCDH17, RELL2, ZNF668, SLC25A45, AGFG1, MAPK11, SPG11, SPOCK2, BCAT1, BPIFB1, CCAR2, CMTM8, ICE2, ZFHX3, GALK2, MEI1, ZNF43, EMP1

Column: pcbi.1010761.s009.xlsx-Endo_GEMs-V4126
Genes (25): RPL7, KAT6A, KLF8, ZNF142, ASCC3, DENND5A, TMEM106A, FABP4, RASA2, SGSM3, ZNRF2, PYROXD2, POLH, DRC2, S100A4, GASK1B, NUP210, FLVCR1, S100A16, ZNF585B, NINL, S100A12, ZNF10, OSBPL11, ZNF646

Column: pcbi.1010761.s009.xlsx-Endo_GEMs-V4127
Genes (25): TFE3, PLEKHA1, TRIM5, EGLN3, TSGA10, GSAP, C6orf132, COXFA4L2, GPR162, ACTB, ZNF689, ANPEP, HYCC2, CLASP1, MMGT1, MCAM, GABARAPL1, NRP2, CWF19L2, VPS18, MYO5A, PTGES, IKBKB, HHAT, AKR1B10

Column: pcbi.1010761.s009.xlsx-Endo_GEMs-V4128
Genes (26): SYT11, TUBB2B, ZNF451, ZNF548, GTF2H2, DENND1A, FBXW8, LYPD3, DAPK1, TNFSF15, ZBTB33, ZNF689, LIMS2, ARK2N, PGAP1, SP140, CRIM1, TCFL5, TMEM86B, CITED2, LMNB1, SERPINB8, MOB1B, SMPD1, HYPK, TNFRSF10D

Column: pcbi.1010761.s009.xlsx-Endo_GEMs-V4129
Genes (25): IGSF8, BMPR2, KIAA0319L, ABCD4, C6orf47, RNF6, IL4R, SETD2, P2RY11, DSTYK, SEMA7A, PATL1, AMY2B, GALC, ETFDH, TANGO6, DCAF15, ASAH1, CALCRL, AGPAT3, ZKSCAN8, PRIMPOL, SLF1, ZNF699, LMOD3

Column: pcbi.1010761.s009.xlsx-Endo_GEMs-V4130
Genes (26): RNF24, PPP2R2B, UBR2, PPP3R1, ZFP62, SDC4, STMN1, SLC8B1, ZDHHC18, CIART, HMBOX1, TOB1, CDS2, SETD6, ADAT2, APBB1, LFNG, AKAP10, HHAT, DOK3, ENGASE, CDKN3, FOXP4, RABGEF1, KIR3DL2, ZDHHC6

Column: pcbi.1010761.s009.xlsx-Endo_GEMs-V4131
Genes (27): ZNF331, MAP4K5, CXADR, SPRR3, KLHL36, RAB3GAP2, INTS6L, ZMYND8, PIGA, ZNF761, E2F3, FAP, N4BP2, SLPI, BTG2, MMP1, P2RY11, ASB7, ZNF626, TFR2, ATP11B, FAM169A, ZNF426, DCAKD, RPS3, CHRNB1, RGS2

Column: pcbi.1010761.s009.xlsx-Endo_GEMs-V4132
Genes (28): CALHM2, IFITM10, ARIH2, FBLN1, VPS13B, CD69, CSGALNACT1, NID1, RAPGEF2, ZMYM6, CDK5RAP1, PHTF1, LAMA4, DLG4, SP1, SNED1, SCGB3A1, PLAU, IL12RB1, DUSP4, DGCR2, MTHFSD, MIGA2, AP4S1, EML2, ATXN2, TBC1D24, INPP5A

Column: pcbi.1010761.s009.xlsx-Endo_GEMs-V4133
Genes (21): HAGHL, POSTN, ZNF800, ALG13, RNF168, IL1RAP, TCTN3, AK9, TARBP1, DUOX1, ARMC2, KBTBD11, FEZ1, CEP78, ZBTB48, TXNIP, CENPW, OXR1, ZNF518B, POFUT4, SPATA13

Column: pcbi.1010761.s009.xlsx-Endo_GEMs-V4134
Genes (24): PPP6R1, SLC9A8, PLB1, PCMTD2, ZNF546, KLF7, CLEC11A, UBXN11, RIN2, LPCAT4, SWSAP1, MALL, CXCL12, ACE, RIC3, CENPL, NADK, HOXB3, AP1S2, ZBTB25, NUAK1, ARHGEF7, KIAA0513, POFUT2

Column: pcbi.1010761.s009.xlsx-Endo_GEMs-V4135
Genes (25): VPS52, MGST1, LRIG1, SLC26A2, DDHD1, TMEM191B, IRAG2, TTC13, GARIN2, COL18A1, TANGO2, CDC20, GZMA, NBEAL2, RAD17, ZNF107, PRR14L, ESF1, PLK1, MRNIP, GSR, DDX51, HECTD4, RAB12, TMED8

Column: pcbi.1010761.s009.xlsx-Endo_GEMs-V4136
Genes (24): ZNF775, DBT, CHST2, TAF1C, GLYR1, OGFRL1, METTL4, PLXNB2, DNAJB1, PPP3CB, GPATCH2L, PDIK1L, SLC24A4, FAM3D, DDHD1, MYO7A, ZNF544, UBE2Q1, SOS2, ZNF708, ANKDD1A, MDC1, AKT2, NSUN5

Column: pcbi.1010761.s009.xlsx-Endo_GEMs-V4137
Genes (23): SOX4, METTL4, CALD1, UBR2, ALKBH6, ABAT, SARDH, SFN, LIPE, CCL17, CNNM3, CLDN11, ZNF385D, RAB3D, CEP120, IRF8, ZG16B, NAF1, KLF2, PDIK1L, PHC1, HAVCR2, LGALS3BP

Column: pcbi.1010761.s009.xlsx-Endo_GEMs-V4138
Genes (25): PLIN2, CRKL, RBM22, DHFR2, HENMT1, CLDN1, KIF13A, LYPLAL1, PLOD2, VEGFA, AP5B1, POFUT4, PILRA, ZNF26, SLX1A, DENND10, ATP10D, TTC7A, ZNF256, NEU1, SYT11, ZC3H7A, GADD45A, B3GNT7, NR2C2

Column: pcbi.1010761.s009.xlsx-Endo_GEMs-V4139
Genes (27): ZNF784, ACKR3, PRDM8, GUCY1A1, NMUR1, ARHGAP11B, TMEM156, ENPP2, CDK11A, DIP2A, REC8, SLX1A, RBM22, ZNF703, NEU1, FBXO9, FBXO28, CSF1R, SMCR8, HSPA2, KIDINS220, IGFBP4, NCBP3, TVP23C, RCHY1, FBXL3, TNFAIP3

Column: pcbi.1010761.s009.xlsx-Endo_GEMs-V4140
Genes (27): XPO1, ZNF836, KDM6A, HSPA2, SNAP47, DENND5A, SYNJ1, WDR7, ZNF512, EAF2, LIPA, DCAKD, CYYR1, CREBBP, LINS1, VPS45, SIMC1, HSD17B7, CDKN1A, TENT2, ZNF891, FAM25A, LGALS7, NACC2, STARD3, ACBD4, PDPN

Column: pcbi.1010761.s009.xlsx-Endo_GEMs-V4141
Genes (25): CEACAM21, IKBKE, F8A1, RASD1, SMCO4, NCOA1, PMEPA1, FRMD4B, RGS5, TSC22D2, ARIH1, BORCS6, CPEB2, GABRP, PGBD4, FZD10, ABI3BP, DUSP22, SPMIP8, RAD51D, RBKS, PPP3R1, LINS1, PHF21A, CHN1

Column: pcbi.1010761.s009.xlsx-Endo_GEMs-V4142
Genes (24): SH2D2A, TYW5, KLHDC10, PREPL, LST1, EXOC8, RIPK3, RBP1, NR4A1, DIPK2A, CPVL, NLRP2, ZNF320, CPEB4, DENND2C, RECQL, EPS8, RPS6KA4, LMBR1L, PPIL2, TP53I11, DNAJB4, ZNF26, CDK6

Column: pcbi.1010761.s009.xlsx-Endo_GEMs-V4143
Genes (27): EHMT1, NKAPD1, AGO3, KLHL36, TTPAL, ZIK1, CEP295, TBP, PRR5L, SESN3, DENND1A, RBM12B, TRAPPC9, PPP6R2, TDRD7, RANBP9, SERINC2, R3HCC1L, SEC24D, PTGS2, TTC38, FBXW8, PLAT, ERAP1, TENT5C, VAMP4, PUS7L

Column: pcbi.1010761.s009.xlsx-Endo_GEMs-V4144
Genes (23): ACSL4, FAM184B, ZDHHC20, SORBS2, FBXO3, PLK2, PPIF, APOE, BTN3A1, PLIN2, MMGT1, MSL2, RPA1, UNC119, IL11RA, ORAI2, PCIF1, ZNF292, AP1AR, WWP2, SLC5A3, PLXNC1, MMP1

Column: pcbi.1010761.s009.xlsx-Endo_GEMs-V4145
Genes (23): SLC60A2, SH2D2A, QSOX1, TUBB2A, MSMP, CUL4B, STAT2, SIRAL2, KCTD2, LCE3D, BRWD3, INPP5F, CDC14A, STAM, FANK1, ERO1B, SUGCT, ZNF77, SAA2, TAPT1, TRIM4, FOXO1, FAM43A

Column: pcbi.1010761.s009.xlsx-Endo_GEMs-V4146
Genes (27): KBTBD7, ZNG1B, BST1, CARF, ARSD, PDE9A, SWAP70, MROH8, RBM33, D2HGDH, FHIT, YPEL1, ZBTB7B, RUNX3, DYRK1B, ZNF383, TK1, TIA1, CMPK2, SLC9A6, CBLB, RPS6KA3, CCL3L3, ZFAND2A, GABPA, NFATC1, TMEM204

Column: pcbi.1010761.s009.xlsx-Endo_GEMs-V4147
Genes (28): LILRA4, TMEM86B, CATSPER2, DUSP22, SDR16C5, MTFP1, HOXB2, THAP12, CNOT11, ZNF778, ZNF77, ARB2A, JOSD1, RAB27B, RDH10, PRDM1, WASHC1, GM2A, GON4L, TMEM88, ERMP1, PTCH2, INKA2, NPIPA1, NPAT, ZNF514, ZKSCAN1, ELF3

Column: pcbi.1010761.s009.xlsx-Endo_GEMs-V4148
Genes (27): TRRAP, DDX60, ZNF385D, GABPA, C2orf68, PPM1K, METTL18, CRCP, L3MBTL3, ZNF287, ZNF703, ATP5MGL, FAM217B, PPM1M, NKG7, PM20D2, WIPF2, ZNF277, SESTD1, SNX30, PPFIA1, HOMER1, CCL11, SSX2IP, HIP1R, PMEPA1, TNPO3

Column: pcbi.1010761.s009.xlsx-Endo_GEMs-V4149
Genes (25): INPP5F, FLVCR1, FLCN, KIF19, SLC25A44, NAPEPLD, ZNF275, SGSH, MVD, CARD11, SLC2A6, PDGFRB, KCNK6, TMOD2, FGFBP3, SIRPB2, MCM5, SNX18, DNAAF9, ORAI2, CCR10, CLASP2, SRCAP, CAMKK2, SLC16A6

Column: pcbi.1010761.s009.xlsx-Endo_GEMs-V4150
Genes (26): SH2D3A, CUL5, ZNF687, PLPP1, SHTN1, DUSP16, HS3ST1, RSAD2, PIP4P2, TMEM63A, MYLIP, FBRSL1, PTAR1, TTBK2, EID2B, TOP3B, PEX1, ACE, WDR27, GALT, EML4, MRC1, STIM2, KLF5, MYOM2, RNASE1

Column: pcbi.1010761.s009.xlsx-Endo_GEMs-V4151
Genes (26): ZNF585A, FLOT2, SEMA7A, C5orf63, MAP3K7, ARHGEF11, LRRC69, DDHD1, KRT4, CD226, DRC12, ARHGAP29, SHROOM1, TMEM41B, FEM1B, RPP21, TNPO3, ABI3, ELMO1, OSGIN2, RIPK3, DDX39B, TGFA, RNF44, CFAP410, ZNF248

Column: pcbi.1010761.s009.xlsx-Endo_GEMs-V4152
Genes (26): PIK3R1, TNRC6C, STAT6, FOXK1, TGM2, ANKH, PI3, SPI1, SEC23IP, CSTB, ZKSCAN2, POM121C, ZNF792, LRRN3, KLHL15, TACSTD2, SPINK5, ETV3, SMIM14, PGGT1B, GDF15, RCOR1, RNF146, AGGF1, TAPBPL, ZBTB48

Column: pcbi.1010761.s009.xlsx-Endo_GEMs-V4153
Genes (27): PTPRO, LCN2, BGN, DPF2, ANKRD13A, PRDM1, TACC3, METTL3, RFWD3, SCX, CAPS, OAF, GALC, VPS33B, ARHGEF6, STXBP4, JHY, PTGS1, DMTF1, ABHD15, NCOA4, RGS18, CTHRC1, RNASE2, METAP1D, BNC2, TUBB2A

Column: pcbi.1010761.s009.xlsx-Endo_GEMs-V4154
Genes (25): SUPT3H, RTP4, IL23A, TIMD4, RBM12, IGSF6, KIF2A, SOAT1, PRKAB2, SNX10, ZNF347, METTL18, RBM27, LPAR2, FBXO34, PNPLA8, ZNF692, CMPK2, RNF170, ZNF582, CD302, PM20D2, BRD9, CLDND2, OGFRL1

Column: pcbi.1010761.s009.xlsx-Endo_GEMs-V4155
Genes (27): GNGT2, FLVCR1, SAMD8, SNTB1, CRYAB, RAB9A, WDR7, DIS3L2, C11orf96, FBXO48, TNFSF12, CORO7, ZNF524, CDH13, PLXDC1, LAMB1, PLCB1, ZSCAN18, ARIH1, NEO1, ARMC2, ZNF566, OTUD7B, ELF4, ZNF263, MRC1, ADA

Column: pcbi.1010761.s009.xlsx-Endo_GEMs-V4156
Genes (23): STEAP4, SPINT2, INAFM2, ANKMY1, CD3G, CCDC191, LYL1, RCHY1, NLRC4, MR1, LTB, WDR27, RELT, ZNF75A, NADSYN1, CCNL2, MORC3, EMP2, PECR, ZNF264, RHBDF2, SCYL2, HARBI1

Column: pcbi.1010761.s009.xlsx-Endo_GEMs-V4157
Genes (28): CA11, USF3, FBXO38, GPANK1, PODXL, H2BC5, PAXBP1, TENT4B, GALNT2, PCIF1, TBL1X, MADD, PRDM1, FBLN7, NPC1, CPEB2, ARL17B, PATZ1, NSUN5, CXCL3, PERP, BAG3, GPD2, SLC7A6OS, DEPP1, PIM2, BLTP3B, PRCD

Column: pcbi.1010761.s009.xlsx-Endo_GEMs-V4158
Genes (27): CASC3, YTHDC2, IL11RA, GGA3, CWC22, CBL, WDR26, NFATC1, REXO1, MAGT1, CKLF, S100B, APOD, MTO1, RNF146, LRCH3, SLC16A3, MBD2, OTUD5, ZNF551, REV3L, SOX18, TTC21A, THAP2, SLC24A4, VPS36, CTSK

Column: pcbi.1010761.s009.xlsx-Endo_GEMs-V4159
Genes (26): SAMD9, ASB7, ZNF765, CENPC, CDC20, ZMYM6, CP, ZFAND4, TRIM39, KLF16, RCBTB2, DENND4A, TUBB, ZGLP1, TRMT1, NEMP2, NEK4, ZNF236, MFSD8, VHL, HDDC3, ATAD2, HNRNPLL, IFIT2, RPRD1A, C2CD4B

Column: pcbi.1010761.s009.xlsx-Endo_GEMs-V4160
Genes (28): ZNF430, BACH1, VRK3, RAB11FIP1, NFKBIA, CAMTA2, PLEKHA2, XPO4, INTS3, RALGAPA2, MESP1, H2BC5, ZNF548, EHF, TSC22D1, AKR1C1, HOXB3, PDGFB, KRT16, ST3GAL5, RELCH, FSTL1, MIGA2, ADAT2, DENND5A, CCDC159, DDX60L, PAK1

Column: pcbi.1010761.s009.xlsx-Endo_GEMs-V4161
Genes (27): NBR1, ZNF668, ACYP2, APOL3, SERF1A, ZNF335, CHCHD6, PADI2, KDM4C, GPR162, TRAPPC14, C3, PDE4DIP, ZC3H18, SEMA3A, HPSE, DOT1L, HTRA3, SIDT2, NACA2, ARL8B, SULT1A3, SECTM1, TSC22D2, ASS1, LY96, TAF1

Column: pcbi.1010761.s009.xlsx-Endo_GEMs-V4162
Genes (28): ADCK1, RDH10, KLHDC10, DNAAF1, ZMYM6, PTPN22, DDX51, ZNF778, NNT, ZBTB35, ADAM15, ENPP2, CCDC82, TMCC1, HIPK1, SLC2A1, EME2, LPCAT4, XYLT2, ATP7A, FAM221A, C11orf21, POMT1, RUNX1T1, PEX26, YTHDC2, AGAP6, ITPK1

Column: pcbi.1010761.s009.xlsx-Endo_GEMs-V4163
Genes (24): TRAPPC14, CREM, USP11, PHTF1, S100PBP, RXRA, RNF214, DENND6B, ATF3, KDM5C, C6orf132, LRP1, TMCO6, DSG3, CREB5, SP4, ZNF493, MMP19, TGFBRAP1, GRK3, TOR4A, PDE4A, KIAA0319L, STK39

Column: pcbi.1010761.s009.xlsx-Endo_GEMs-V4164
Genes (26): FBXO21, CCAR2, PABPC1L, THAP6, HYPK, PCED1A, COQ7, PBX4, SETD1B, FAM53B, SAMD10, PTGS1, VPS50, SDR39U1, CA9, MYO1F, PITPNC1, ST6GALNAC6, RXRA, DGKA, CAMKK2, MAP3K12, MED23, ZNF200, INPP5B, ZC3H4

Column: pcbi.1010761.s009.xlsx-Endo_GEMs-V4165
Genes (26): TRIM33, ENC1, ZNF439, EFR3A, PDGFA, STX11, YJEFN3, FRY, SLC2A6, SNX13, PLAG1, RIPOR2, APMAP, C19orf33, MMP10, EDN1, SESTD1, ELL2, DNMT3A, GCA, CXorf65, LST1, ETV2, GABARAPL1, RHPN1, PREX1

Column: pcbi.1010761.s009.xlsx-Endo_GEMs-V4166
Genes (25): APMAP, KBTBD2, ZNF721, RELCH, SLC60A2, KAT6B, C19orf47, SCAI, WDR5B, PRCD, UNC119, SLC37A3, DUOXA2, HUS1, CALCOCO1, CCDC30, RP2, RBM43, ZSCAN12, FLT4, CCL3, H4C8, RRM2, XRCC4, GRK3

Column: pcbi.1010761.s009.xlsx-Endo_GEMs-V4167
Genes (27): CRACR2A, PRAM1, ZNF566, LRRC15, OBI1, CARNMT1, AEBP1, EPC2, PRRT3, VCAN, PHF21A, KCNMA1, DNAJB1, TTC31, LMNB1, APH1B, MMP12, XRRA1, ZBTB14, ZNF766, ZNF551, ZNF18, CYP3A5, CCL3, H4C3, C2orf76, PAQR8

Column: pcbi.1010761.s009.xlsx-Endo_GEMs-V4168
Genes (27): CDKN2AIP, HSDL1, APBB1, CCNG2, MDFIC, GNG2, C10orf95, NIN, DPYD, TGFBI, CC2D1A, CNOT8, SEC31B, RIT1, CMC1, FAM117B, ATP1B1, LRP1, TARBP1, BANP, TMEM86B, IL33R, CARF, JUN, CCN2, ACSS2, PIGG

Column: pcbi.1010761.s009.xlsx-Endo_GEMs-V4169
Genes (23): PGAP6, CKM, COCH, EMCN, POFUT4, ZNG1E, DENND6A, MOAP1, ZNF780B, TGFBI, TTC13, ZNF703, ZCCHC2, ARSB, ITPR1, SMOX, STRN3, PLEKHA2, DBF4, ARHGAP11B, GPR146, ZNF410, PMEPA1

Column: pcbi.1010761.s009.xlsx-Endo_GEMs-V4170
Genes (26): NCK2, SMYD4, ABI3BP, ARHGEF40, ZNF304, PHF21A, LRRK2, BANK1, TNFSF12, BBC3, INO80D, RBM48, RNF38, SLC6A16, PFN2, AASDH, ZNF845, TBX1, BORCS5, SLCO2B1, KRT75, JMJD6, FGD4, PDK1, MAPKAPK2, LRRC37A2

Column: pcbi.1010761.s009.xlsx-Endo_GEMs-V4171
Genes (27): BATF3, SMPDL3A, TET2, PHF21A, CHRNE, ARB2A, SERPINB8, PIK3CB, ZNF211, CHM, FEM1C, USP20, CLSTN1, DYNLT2, CD24, PPOX, CCR5, SEMA4A, HPS3, NXF1, PROB1, TTC9, LIF, IGFL2, EAF2, FUT4, CNTNAP3B

Column: pcbi.1010761.s009.xlsx-Endo_GEMs-V4172
Genes (26): ECHDC2, TMEM106B, CHST2, EID3, PKIG, TIA1, COL6A2, AP5B1, FAXDC2, CST6, EDEM1, EXOG, TMEM65, TTLL3, ZNF362, YLPM1, SP3, REC8, LY6D, ZBTB20, TK2, FAS, GPCPD1, TARS3, KYNU, PRIMPOL

Column: pcbi.1010761.s009.xlsx-Endo_GEMs-V4173
Genes (27): TRMT10B, TRAPPC11, CDK17, FLT1, SLC36A1, ACTA2, NOL4L, HDAC9, LIG4, SNAPC4, C2, ZNF142, RTP4, APOL3, NHLRC4, MYO15B, BCL2L1, FBXO9, ASPHD2, ERCC6, TMEM127, SBNO1, ZMAT1, PRKAB2, ZNF281, MRPS24, INPP5F

Column: pcbi.1010761.s009.xlsx-Endo_GEMs-V4174
Genes (24): PPP2R5A, CPEB4, GZF1, CASP10, JUP, ZNF18, BBC3, TMEM106B, DAB2, RFWD3, DGKH, MAPDA, RHOU, SERPINA1, MGST2, EBLN2, CKS2, DCAF15, ADAMTS1, ZNF550, LYL1, ATG2B, SLC15A4, TFDP2

Column: pcbi.1010761.s009.xlsx-Endo_GEMs-V4175
Genes (27): TRIM39, GK5, LIPA, NUFIP2, DKK1, ZBTB2, TREM2, H1-3, MANBA, ZMYM6, BCL6, CLDN7, NLK, NOMO1, ST6GAL1, SARM1, PHKG1, NAPB, FBLN1, FAM13C, PKIG, EFEMP1, TMEM144, COL15A1, MMP25, CEP162, NIPAL3

Column: pcbi.1010761.s009.xlsx-Endo_GEMs-V4176
Genes (25): NEU1, ZGLP1, GPR15LG, ZNF48, CDK5R1, IFIT2, KIAA1328, ADAMTS5, CEP57, AKAP11, TPCN1, RAD17, DZIP3, ACYP2, ATG7, LRIG1, PER1, CCL4L2, NPL, SLC2A4RG, SEMA6B, CITED2, CCDC174, PPM1N, GPHRB

Column: pcbi.1010761.s009.xlsx-Endo_GEMs-V4177
Genes (21): PRKAG2, LMNB1, DTX3, USP25, EPHA2, TTC22, JMJD6, EFNA5, PPM1M, KLHL12, RHOU, WDFY3, SLC35A1, BST1, TIPE2, ZNF606, ADAMTS6, RRAGD, ARL14EP, RUNX1, FAM169A

Column: pcbi.1010761.s009.xlsx-Endo_GEMs-V4178
Genes (27): ANO9, INSIG1, CD55, SLC35E1, GNG7, TCTA, NDE1, WDR76, TYW5, SLC39A8, SBNO1, THAP2, NINJ2, ZZEF1, GPRC5A, MUC4, IL12RB1, PFN2, SAMD4B, TGM2, RDH11, WNT5A, CD302, ZNF687, CEP126, SUPT3H, ZNF800

Column: pcbi.1010761.s009.xlsx-Endo_GEMs-V4179
Genes (27): FAM167B, TTC9, ZNF566, H2AX, PYGO2, NAB1, CCL4, MED16, HCFC1, ACP5, CEP78, PHAF1, ZNF254, EHMT2, SH2B1, PLVAP, ASCC3, HSPG2, NAIP, FCMR, CYB5D1, YPEL1, LTC4S, STEAP1, ZNF264, COG2, ZNF253

Column: pcbi.1010761.s009.xlsx-Endo_GEMs-V4180
Genes (26): ATP6V0A1, ZNF776, LY96, STAT5B, PARP12, B3GALT4, NUDCD3, FGR, KBTBD3, SIGLEC7, TMEM131L, SIRT1, TBX1, CREBZF, HEATR1, TAOK2, WWC3, CYB561D1, MPHOSPH9, ZBTB4, ZNF397, LIPT1, SERINC2, U2AF1, MT1E, MAN1A1

Column: pcbi.1010761.s009.xlsx-Endo_GEMs-V4181
Genes (23): PTPRN2, WNT2, PRSS22, PKIG, JAK2, ZBTB24, EXD3, ATP13A3, KCNMA1, ITGA9, EGR3, NEU1, RORA, ZNF525, CALHM6, HAL, UXS1, CAMK2D, NFKBID, RPRD1A, KLHDC10, ESF1, CPAMD8

Column: pcbi.1010761.s009.xlsx-Endo_GEMs-V4182
Genes (24): ARHGEF9, ZNF780A, RP9, BAHD1, RCBTB1, ZNF510, LAMP5, ZNF740, FAM53B, SUPT3H, SLC27A3, GOLGA8B, TBC1D5, LTC4S, MMP2, CD2, DOP1B, OXSR1, SMG5, ZXDC, CLCN5, DDX10, TIMP3, TCP11L2

Column: pcbi.1010761.s009.xlsx-Endo_GEMs-V4183
Genes (25): CMTR1, SERF1A, LCN2, BRCC3, MFAP5, DIPK2A, SETX, MDC1, FUCA1, NMB, TMT1A, ZNF800, MPRIP, PGGT1B, FAM193B, AFTPH, IRF4, ADA2, SPMIP4, CCDC102B, ETFBKMT, GDAP2, SETD1A, ADAMTS5, ERO1B
